Paper: PMC12581821 (part 1 of 3)
Gene lists read by software from the paper's tables and supplementary files (Rummagene). Names were converted to human gene symbols, whatever the organism studied; row order is not kept.

Column: ddaf153.nxml-Table_10-Target_gene
Genes (7): APP, ATXN3, BLZF1, GOLGA3, HNRNPC, HTT, ZNF350

Column: supplemental_figures_and_tables_hmg_ddaf153.docx-1-Scrambled_AON_vs_ATXN3-AON
Genes (14): CHMP5, DAGLB, FLOT1, GOLGA2, GOLGA3, GSDME, HMCN2, HNRNPC, MECP2, PUM1, RFX4, RYR3, TRPV1, USP48

Column: supplemental_figures_and_tables_hmg_ddaf153.docx-2-Unnamed_0
Genes (12): ARHGAP29, CDC16, CNN3, IFTAP, INTS6L, LGR4, PIKFYVE, PRXL2C, RAPGEF2, VTI1B, YME1L1, YY1AP1

Column: supplemental_figures_and_tables_hmg_ddaf153.docx-3-Gene
Genes (6): BCLAF1, BECN1, NUCB1, SGSM2, SMARCC2, VEZF1

Column: supplementary_file_3_differential_splicing_events_c1_1_ddaf153.xlsx-APP_AON-gene_id; supplementary_file_3_differential_splicing_events_c1_1_ddaf153.xlsx-APP_AON-gene_symbol
Genes (398): AARS2, ABLIM1, ACBD5, ACIN1, ACP1, ACTR1B, ADAM15, ADCY6, ADGRB3, AFG3L2, AGAP1, AGAP3, AHI1, AKNA, AMACR, ANAPC4, ANKRD13B, ANKS3, APEH, APP, AREL1, ARHGAP17, ARHGAP29, ARHGEF10, ARID4A, ARPC2, ASAH1, ASCC1, ASPH, ATG16L1, ATP13A2, ATP6V0A1, ATP7A, BABAM2, BCAR1, BCOR, BICD2, BLZF1, BMP7, BRWD1, BSCL2, C22orf39, C2orf80, C8orf33, CACNA1A, CACNA2D2, CADM4, CALB2, CALCOCO2, CAMK1, CBL, CCDC191, CCDC82, CD276, CD38, CDC16, CDK8, CENATAC, CENPS, CENPU, CEP290, CEP57, CEP70, CEP95, CFAP298, CFAP43, CGRRF1, CHMP7, CKAP5, CLCC1, CNN3, CNOT1, CNOT10, COG3, COMMD4, COMTD1, CORO1B, CPEB1, CRY1, CRYZ, CRYZL1, CSTF3, CUEDC1, CYP2U1, DBNL, DDX1, DDX21, DDX25, DDX60, DENND1A, DGKA, DHDDS, DHRS1, DMPK, DNAI7, DNAJC13, DOCK3, DYNC1LI1, ECPAS, EDF1, EFCAB6, EI24, EIF4G2, EIF5, ELK3, ELP1, ENKD1, ENTREP3, EPB41L4A, ERCC3, EXOC2, EZH2, FAM114A1, FAM133B, FAM171A1, FAM47E, FBXO22, FBXO27, FCF1, FGFR1OP2, FH, FMN2, FMR1, FOCAD, FZD3, GAD1, GALK2, GANC, GARNL3, GCLC, GDI2, GFM1, GGA2, GLE1, GLRX3, GLS, GMNN, GMPR2, GOLGB1, GPBP1L1, GPR107, GRB10, GRK2, GSTK1, GTF2H2C, GTPBP8, GUF1, HACD4, HARS1, HERC4, HERPUD2, HNRNPU, HPF1, HPS1, HRAS, HSCB, HSD17B14, HSF2, ID4, IFT172, IFT80, IFTAP, IGF2R, IGSF9, IKBKE, ILF3, ING4, INPPL1, INTS6L, INTS8, IPO9, ISYNA1, ITGA3, ITGB8, IVNS1ABP, IWS1, KBTBD3, KCTD3, KDM5B, KLHL8, KMT2C, LARP1B, LDLRAP1, LGR4, LIFR, LPAR1, LRP12, LRRC40, LRRFIP2, LSM2, LSS, MAN2A1, MAN2B2, MANBA, MAPK15, MARK2, MCPH1, MED13, MED23, MEGF8, METTL17, MGRN1, MINDY3, MMP19, MPP2, MRPL2, MRPL47, MRPS18B, MTOR, MYH10, N4BP1, NAGK, NAV2, NBAS, NBEAL1, NDUFAF6, NGDN, NIPBL, NLRC5, NME7, NOP58, NPRL3, NTPCR, NUFIP2, NUMA1, NUP88, NUP98, NXPE3, ODF2L, OGT, ORC3, PAFAH2, PAM, PARP12, PARP8, PBRM1, PDCD7, PEX1, PEX16, PEX19, PGM3, PHACTR4, PHC1, PHIP, PHLDB1, PI4KB, PIGF, PIKFYVE, PIP5K1C, PKD2, PLA2G12A, PLD2, PLEKHM1, PNKD, PNPLA6, POGLUT3, POLK, POLR3C, PPA2, PPP1R1A, PPP2R5C, PPP4R1, PRDM15, PRDM16, PRIMPOL, PRKAB2, PRKACB, PRMT2, PROM1, PRRC2C, PRXL2C, PSAT1, PSMG1, PTGES3, PTPDC1, PTPN4, PTPN5, PYGB, QTRT2, RAB3GAP2, RALGPS2, RAPGEF2, RAPH1, RBM26, RBM47, REV3L, RMC1, RNASEH2B, RNF19A, RNF8, RPAP3, RPLP0, RPS9, RRAGC, RRBP1, RRM1, RWDD3, SANBR, SDCCAG8, SERPINB6, SERPINB8, SETD2, SFT2D1, SFXN3, SGSH, SIRT5, SLC12A8, SLC15A2, SLC44A3, SLC6A1, SLCO1C1, SLTM, SMG7, SPATS2L, SPIDR, SPTAN1, SRSF1, SRSF10, STARD3NL, STK38, STT3A, STXBP1, SUPT20H, SYVN1, TACC1, TADA1, TARBP1, TARS2, TENM2, TET2, THBS2, THOC5, TIMM50, TLE4, TMEM161B, TMEM38A, TMEM63B, TMOD1, TMPO, TMX4, TNIP1, TPP2, TRADD, TRAM2, TRAPPC10, TRAPPC3, TRIM37, TRMT10B, TRMU, TRPT1, TSLIG1, TSPO, TTC23, TTC3, TTC4, TXLNG, U2AF1L4, UBA5, UBE2E1, UBQLN1, UBR4, UCK1, USP16, USP19, USP38, USP48, VPS29, VPS41, VTI1B, VWCE, WAC, WASHC2A, WDR11, WDR45, WIPI1, WSB1, WTAP, XPOT, YJU2B, YME1L1, YY1AP1, ZBTB43, ZC3H7A, ZDBF2, ZDHHC4, ZFAND5, ZNF346, ZNF396, ZNF532, ZNF592, ZNF621, ZNF696, ZNF75D, ZNF841, ZNF91, ZNHIT3, ZRSR2, ZZEF1

Column: supplementary_file_3_differential_splicing_events_c1_1_ddaf153.xlsx-APP_AON-whippet_complexity; supplementary_file_3_differential_splicing_events_c1_1_ddaf153.xlsx-ATXN3-AON10_4-whippet_complexity; supplementary_file_3_differential_splicing_events_c1_1_ddaf153.xlsx-HTT-AON-whippet_complexity; supplementary_file_8_differential_splicing_events_c1_2-c2_ddaf153.xlsx-C1_2_ATXN3-AON-whippet_complexity; supplementary_file_8_differential_splicing_events_c1_2-c2_ddaf153.xlsx-C2_ATXN3-AON-whippet_complexity; and 2 more
Genes (7): KRT1, KRT10, KRT3, KRT4, KRT5, KRT7, KRT9

Column: supplementary_file_3_differential_splicing_events_c1_1_ddaf153.xlsx-HTT-AON-gene_id; supplementary_file_3_differential_splicing_events_c1_1_ddaf153.xlsx-HTT-AON-gene_symbol
Genes (678): AAMP, AARS1, ABHD16A, ABHD18, ACAA1, ACBD5, ACBD6, ADAM15, ADCK5, ADCY2, ADGRB2, ADGRB3, ADSL, AFDN, AFG3L2, AGL, AGO4, AIDA, AKAP13, AKR1B1, ALDH6A1, AMD1, AMMECR1L, AMPD2, AMPH, ANAPC1, ANAPC4, ANKFY1, ANKHD1, ANKHD1-EIF4EBP3, ANKRD10, ANKRD13A, ANKRD27, ANKS1A, ANXA1, AOPEP, APEH, API5, AQP4, ARHGAP12, ARHGAP17, ARHGAP29, ARHGEF11, ARHGEF12, ARID1A, ARID4A, ARL13B, ARL14EP, ASAP2, ASCC1, ASPH, ASPSCR1, ATG13, ATOSB, ATP11B, ATP13A2, ATP2C1, AVL9, BABAM1, BAZ2B, BCAR1, BCLAF1, BECN1, BLMH, BLTP2, BMP2K, BMP7, BPTF, BRSK1, BSN, BTBD1, BTF3L4, C17orf58, C2CD2L, C2orf80, C6orf136, CAAP1, CABIN1, CACNA1E, CACNA2D2, CACNB3, CAD, CADM1, CALCOCO2, CAMK2D, CAMK2G, CAPN7, CARD8, CARMIL1, CASK, CBL, CCDC102A, CCDC47, CCDC88A, CCDC93, CCNJ, CCT3, CCT5, CCT6A, CCT7, CD276, CD34, CD44, CD55, CDC16, CDC42SE1, CDCA7L, CDH24, CDK12, CDK13, CDK17, CDK20, CDK5, CDS1, CELF1, CEMIP, CENPS, CENPU, CEP290, CEP57L1, CEP95, CFAP144, CFAP44, CHD2, CHD7, CHST10, CKAP2, CKAP5, CLTC, CMC2, CNN2, CNN3, CNOT10, COL27A1, COL4A5, COL4A6, COMMD3, COPS3, COPS4, COPS7B, COPZ1, CPNE4, CPTP, CRACD, CRY1, CRYZ, CRYZL1, CSTF3, CTNNB1, CUEDC1, CUL4A, CYRIB, DAB2, DCAF6, DCHS1, DCLK2, DDRGK1, DDX1, DDX23, DDX25, DDX50, DGCR8, DHX29, DHX33, DIAPH1, DIMT1, DLG3, DMPK, DNAAF11, DNAI7, DNER, DOCK1, DOP1A, DPYSL5, DRC4, DROSHA, DUSP11, DYNC2I1, DYRK4, ECE1, EEFSEC, EGF, EIF2D, EIF3I, EIF4G2, ELMO1, ELMO2, ELMOD3, ELOB, ELP3, EML4, EMSY, ENO2, ENTREP3, EPB41L3, EPB41L4A, EPB41L5, EPN1, ERBB2, ERBIN, ERCC3, ERCC5, ERI2, ERI3, ETV1, EVA1C, EXOC1, EXOC5, EXOSC10, EZH2, FBLN2, FBN2, FBXW2, FCF1, FCHSD1, FCHSD2, FERRY3, FGFR1OP2, FH, FHL3, FHOD3, FIG4, FIP1L1, FKBP10, FLNB, FLNC, FLOT2, FLYWCH1, FMR1, FNBP4, FRAS1, FTSJ1, G3BP2, GAD1, GALE, GARNL3, GATAD2A, GBE1, GCLC, GDI1, GFM1, GGA2, GGCX, GINS1, GK, GLB1, GMNN, GMPR2, GNAS, GNB5, GNPDA1, GOLGA8A, GOLGB1, GOSR2, GPATCH8, GPC6, GPR107, GREB1, GRIA2, GSTK1, GTF2I, GUF1, GUK1, HAP1, HARS1, HCFC1, HCFC1R1, HDAC7, HEATR5A, HECTD4, HELZ, HEMK1, HERC2, HGS, HMGCR, HNRNPA2B1, HNRNPU, HPF1, HPS1, HPS3, HPS4, HPS5, HSDL2, HSPA14, HTT, HUWE1, IARS1, IDH1, IFRD1, IFT172, IFTAP, IGSF9, IL6ST, ILF3, ING3, INIP, INPP5B, INPP5F, INPPL1, INTS6L, IQCK, IQSEC1, IST1, ITGA3, ITPR2, JAKMIP2, JMJD1C, KALRN, KANSL2, KAT6B, KDM5B, KHDRBS3, KIAA1191, KIF21B, KIF3A, KIF5B, KIF5C, KIFC3, KITLG, KLC1, KLHL24, KLHL8, KMT2A, KMT2D, LAMA5, LAMB2, LAMTOR3, LCMT1, LDLRAP1, LGALS3BP, LGMN, LGR4, LIFR, LMBR1, LMLN, LRBA, LRIG3, LRP1, LRRC59, LRRFIP1, LSAMP, LUC7L3, MACF1, MAGI2, MAN1B1, MAN2A1, MAN2B2, MAP2K4, MAPDA, MAPKAP1, MARK4, MATR3, MBD4, MBTD1, MCPH1, MCRS1, MDH1, MDH2, MDN1, MED15, MED17, MED23, MEIS1, MEIS2, METAP1, MFF, MGAT5B, MGRN1, MGST3, MIOS, MLH1, MMP14, MMS19, MON1A, MOV10, MPP2, MPZL1, MROH1, MRPL44, MRPS18B, MRPS28, MTA1, MTMR1, MTOR, MYEF2, MYH10, MYLK3, MYO5B, MYO9A, N4BP2L2, NAA35, NADSYN1, NAGK, NBR1, NCOA1, NCOA2, NCOR2, NDE1, NDFIP1, NDUFB10, NDUFS1, NEK11, NEURL4, NF2, NFASC, NFIA, NFRKB, NGDN, NGLY1, NIF3L1, NIPBL, NISCH, NOL6, NOL8, NONO, NPDC1, NPR2, NRCAM, NRF1, NSUN2, NT5C, NT5C2, NUP85, OCIAD1, OGA, OSBPL7, OSBPL9, OTULIN, OVGP1, P3H3, P4HTM, PABPC4, PAK3, PAM, PARN, PARP8, PARP9, PAXBP1, PCBP2, PDCD7, PDE8A, PDE8B, PDRG1, PEX1, PEX5, PFDN5, PFKP, PGM3, PHACTR4, PHF3, PI4KB, PICALM, PIGF, PIGT, PIK3C2A, PIKFYVE, PITPNC1, PKP4, PLAAT3, PLCE1, PLEKHA7, PLXNB3, PMM2, PNKD, PNPT1, POLG, POLR1A, POMP, PPP1R12A, PPP2R5C, PPRC1, PRDM16, PRICKLE2, PRIMPOL, PRKAB2, PRKACB, PRKCB, PRMT3, PROM1, PRPF8, PRXL2C, PSAP, PSD, PSMA4, PSMD3, PSMD9, PSPH, PTCD3, PTGES3, PTK7, PTPMT1, PTPRD, PTPRF, PTPRN, PUM1, RAB1A, RAB3A, RAB3GAP2, RAB4A, RAB6A, RABEP2, RABGGTB, RACGAP1, RAD51C, RAD51D, RALGAPB, RALGDS, RALY, RANBP10, RANBP9, RAP1A, RAP1GDS1, RAPGEF2, RARS2, RBBP7, RBM6, RBMS2, RCE1, RDH11, RETREG1, REV3L, RIPK1, RIPK2, RMC1, RNASEH2B, RNASET2, RNF123, RO60, ROCK1, RPAIN, RPE65, RPGRIP1L, RPS6KB1, RPS9, RPTOR, RUNDC1, RWDD3, RYR3, SALL1, SANBR, SARS1, SBF1, SCARB2, SCUBE2, SDAD1, SEC23IP, SEMA6A, SEMA6C, SEPTIN7, SERBP1, SETD2, SETMAR, SF3B6, SFT2D1, SHC1, SKIC8, SLC1A3, SLC25A11, SLC35F2, SLC4A8, SMS, SNRPA1, SORBS1, SORBS2, SORBS3, SPAG5, SPATS2L, SPECC1L, SPTAN1, SREBF2, SRRD, SRRM2, SS18L1, STAT2, STK36, STXBP1, SUGP2, SULF2, SUPT20H, SVIL, SYNE1, TACC1, TAOK3, TARS3, TBL1XR1, TCF12, TELO2, TENT4A, TEP1, TGDS, THOC1, THOC5, THUMPD2, TLK1, TMEFF2, TMEM116, TMEM126B, TMEM170A, TMEM260, TMEM268, TMEM39A, TMPO, TNC, TNIK, TOP1, TOP3A, TOR3A, TPD52L2, TPGS2, TRIM2, TRIM9, TRNAU1AP, TRNT1, TRO, TRUB2, TSC1, TSEN15, TSPAN31, TSR2, TTC12, TTC23, TUT7, TXLNG, UBAP2L, UBE2A, UBE2V2, UBR4, UHRF2, UNC119, UPP1, UROS, USB1, USP14, USP19, USP36, VARS1, VHL, VIPAS39, VPS13A, VPS13B, VPS16, VPS29, VPS45, VTI1B, WARS1, WASHC2C, WASHC5, WDR1, WDR47, WDR49, WNK1, WSB1, WSB2, WTAP, XIAP, XPA, YARS1, YIPF3, YJEFN3, YME1L1, YY1AP1, ZBTB40, ZC3H7A, ZCCHC14, ZDHHC17, ZDHHC20, ZDHHC4, ZER1, ZFAND5, ZGLP1, ZMYM2, ZNF207, ZNF248, ZNF317, ZNF350, ZNF568, ZNF841, ZZEF1

Column: supplementary_file_5_predicted_targets_gggenome_ddaf153.xlsx-APP_AON-Gene_name
Genes (466): AAK1, ABHD2, ABI3BP, ABRAXAS2, ACTL8, ACTR10, ADAM12, ADD2, AFP, AGPS, AKAP1, AKAP13, AKAP19, ALK, AMBRA1, AMDHD1, AMN1, ANKRD27, ANKRD30B, ANKRD6, ANKS1B, ANTXR2, AP3S2, APP, AQR, ARFGAP2, ARFGEF3, ARHGAP18, ARHGAP26, ARHGEF11, ARHGEF7, ARID1B, ARK2C, ARL14EP, ARPIN-AP3S2, ARRB1, ASAP2, ASIC2, ASTN1, ATG4A, ATP11C, ATP6V0D1, ATP6V0D2, ATP6V1H, ATP8A2, ATP9A, ATXN1, B3GALT5, B4GALT2, BAALC, BCLAF3, BEND3, BICC1, BNC1, BRAF, C1orf198, C3orf49, CA10, CA12, CABP1, CACNA1C, CACNA1G, CACNA2D3, CADPS, CAMTA1, CAP2, CAPZB, CASP9, CBFB, CCDC15, CCDC186, CCDC93, CCL28, CD36, CDH13, CDH22, CDH23, CDKAL1, CELF2, CEMIP, CEP128, CEP192, CEP85L, CFAP47, CHD1L, CHD2, CHN1, CHST11, CHURC1-FNTB, CNGA3, CNTN3, CNTN4, CNTNAP2, CNTNAP5, COL4A2, COLGALT2, CPM, CPT1A, CRACR2A, CRADD, CREB5, CRTAC1, CSE1L, CSMD1, CSMD3, CSPP1, CYB5R5, CYTH3, DAB1, DACH2, DAPK3, DCDC1, DCDC2, DDX60L, DENND1A, DENND2B, DGKG, DHRS3, DHRSX, DIAPH3, DIP2C, DIS3L2, DLC1, DLG2, DLGAP1, DNAH5, DNAH8, DNAI1, DNM2, DOCK1, DOCK8, DPP6, DRP2, DSCAM, DUOX2, DYM, DYSF, EDA, EFCAB6, EIF1AX, ELAVL4, EMC1, EMCN, ENTPD4, ENTREP2, EPHA6, EPHA7, EPHB6, ERC2, ESRRG, EYA1, EYA4, FAM107B, FAM229B, FAS, FAT3, FBXL4, FGF13, FLRT2, FMN2, FOXO3, FRAS1, FRRS1, FRS3, FSTL4, FTSJ1, GABRG3, GABRR1, GALNT13, GALNT9, GAN, GAS7, GASK1A, GDPD5, GEN1, GGT5, GHR, GJB7, GNA12, GNA14, GNB1L, GNB5, GOLGA1, GPM6A, GRAP2, GRIK2, GRIP1, GRM5, GRM8, H4C1, HDAC8, HGF, HHAT, HHIP, HIVEP3, HMCES, HMCN1, HMGN5, HTR4, IFIT2, IGSF3, IGSF9B, IL40, INAVA, INF2, INPP5F, INTS9, IQCH, IQSEC1, IRS2, IRS4, ITGBL1, KAZN, KCND3, KCNIP4, KDM4C, KIF3C, KIR2DL1, KLF9, KLHL6, LAMP3, LARGE1, LCOR, LHFPL3, LMLN, LOC102724428, LPCAT3, LPP, LRP5, LRRC4C, LRRC7, LRRFIP1, MAD1L1, MALRD1, MANSC1, MAP7D2, MAPK10, MAPK4, MARCHF4, MAST4, MBNL3, MECOM, MED12L, MED14, MEN1, METTL24, METTL3, MFAP3L, MPPED2, MPZL1, MRPL46, MSI2, MTR, MTUS2, MYH10, MYH13, MYOM2, MYOZ3, NAALADL2, NCK2, NCOA1, NCOA2, NEB, NEK6, NHLRC1, NKAIN2, NKAIN3, NLGN1, NR2C2, NR3C2, NRCAM, NRG3, NRN1L, NRXN1, NRXN3, NUDT6, NXPH1, OPHN1, OR9Q1, OSBPL3, PALLD, PALM2AKAP2, PAPPA, PAPPA2, PARD3B, PARP4, PCCB, PCDH17, PCDH19, PCDH7, PDE4B, PDE4D, PHEX, PHF21A, PHIP, PHKB, PIK3C2G, PIP4K2A, PIP4K2C, PKD1L3, PKIG, PLCB4, PLCG2, PLCL2, PLEKHG4B, PLOD2, POLA1, POLR1C, POP1, POSTN, PPARD, PRDM16, PREP, PRKAG2, PRKCA, PRKCE, PRKD1, PRKD2, PRLR, PRMT3, PRR14L, PTGFRN, PTPRD, PTPRJ, PTPRM, PTPRR, PUM1, PXDN, QTGAL, QTRT2, RABGAP1L, RAD51B, RASL12, RBFOX1, RBM47, RFX2, RGS7BP, RHCE, RILPL1, RIT2, RMDN2, RNF214, RNLS, ROBO2, ROR1, ROS1, RPGRIP1L, RPL32, RPS6KC1, RPTOR, RSPH9, RXRG, SAMD3, SCAI, SCFD2, SCN11A, SCN8A, SEMA5A, SERPINB13, SF3A2, SGCD, SGCG, SHANK2, SHISA6, SIK1, SIPA1L2, SKP1, SLC14A2, SLC23A2, SLC35F3, SLC36A1, SLC39A11, SLC44A3, SLC45A4, SLC71A2, SLC9A9, SLCO3A1, SNTG1, SORBS1, SPAG16, SPATS2L, SPDYE10, SPDYE14, SPG7, SPNS3, SPOCK1, SPON1, SPRED2, SPRY3, STARD8, STK32A, STK32B, STPG2, STS, SV2C, SVOP, SYCP2L, SYNC, TAB2, TAFA1, TAFA2, TANC2, TAOK3, TBC1D5, TBC1D8, TBC1D9, TBCD, TBL1X, TBXAS1, TENT4A, TERF1, THOC2, THSD4, THSD7A, TICAM2, TLCD5, TMED7-TICAM2, TMEM232, TMSB15A, TNFSF15, TNR, TNRC6A, TPH2, TRAK1, TRAM2, TRPC3, TRPC6, TRPC7, TSHZ3, TSPAN2, TSPAN7, TTC3, TTC39C, TTC9, TYRP1, UBASH3B, ULK4, UNC13C, USP13, VANGL1, VCAN, VPS13B, VRTN, VWC2L, WASF1, WDCP, WDR33, WDR91, WIPF1, WIZ, ZBTB20, ZBTB7B, ZC2HC1A, ZC3H14, ZFAND5, ZMAT4, ZNF226, ZNF236, ZNF292, ZNF521, ZNF536, ZNF560, ZNF727, ZNF732, ZNF841, ZSCAN29

Column: supplementary_file_5_predicted_targets_gggenome_ddaf153.xlsx-ATXN3-AON-Gene_name
Genes (1265): ABCA12, ABCC1, ABCC2, ABCG2, ABHD2, ABLIM2, ABTB2, ACAP3, ACLY, ACOT11, ACOT6, ACOXL, ACR, ACTL6B, ADAM12, ADAM32, ADAMTS17, ADAMTS2, ADAMTSL2, ADAP2, ADARB1, ADARB2, ADCY7, ADCYAP1R1, ADD1, ADGRB1, ADGRB2, ADGRD1, ADNP2, AEN, AFF3, AGBL4, AGGF1, AGPAT3, AGPAT4, AHNAK2, AHSA1, AK1, AKAIN1, AKNA, AKR1E2, ALDH2, ALDH3A1, ALK, ALPL, AMIGO3, AMOT, AMPD2, AMPD3, ANAPC1, ANGPT1, ANGPTL4, ANK1, ANKFN1, ANKFY1, ANKRD11, ANKRD27, ANKRD34A, ANKRD46, ANKRD53, ANO1, ANO2, ANO3, ANO4, ANTXRL, AP2A2, AP3B1, APBA1, APBA2, APEH, AQP7, ARFGEF3, ARHGAP10, ARHGAP17, ARHGAP21, ARHGAP26, ARHGAP28, ARHGAP32, ARHGAP45, ARHGAP6, ARHGEF16, ARHGEF28, ARHGEF3, ARHGEF4, ARHGEF9, ARID1B, ARID2, ARID3A, ARID5A, ARNT2, ARSB, ARVCF, ASAP1, ASAP2, ASIC1, ASIC2, ASPM, ASTN1, ATG7, ATMIN, ATP2A3, ATP2B3, ATP6V1B2, ATP6V1H, ATXN3, ATXN7L1, AUTS2, AVL9, AXL, AZIN1, B3GALT1, B4GALT1, BANF2, BCAM, BCAS3, BCKDHB, BCL11B, BCOR, BDH2, BEGAIN, BEST3, BMPER, BMS1, BOLA2, BOLA2-SMG1P6, BOLA2B, BRINP2, BTRC, BYSL, C10orf71, C11orf24, C12orf42, C18orf63, C19orf44, C19orf67, C1QTNF7, C1orf94, C2, C2CD2, C6orf132, C8orf34, CA10, CABIN1, CACNA1C, CACNA1E, CACNA2D2, CADM2, CADPS2, CALN1, CAMK1D, CAMTA1, CANT1, CAP2, CARD10, CASR, CASTOR2, CATSPERB, CBFA2T3, CBL, CBLN1, CC2D1A, CCDC124, CCDC148, CCDC171, CCDC178, CCDC18, CCDC192, CCDC28B, CCDC57, CCDC61, CCDC73, CCDC88C, CCDC91, CCDC97, CCHCR1, CCNF, CCNH, CCNK, CD163L1, CD2, CD40, CD59, CD6, CDC42BPG, CDH13, CDH20, CDH23, CDK13, CDK14, CDKAL1, CDKL1, CDKL5, CDPF1, CDYL2, CEBPB, CELF2, CEMIP2, CEP295NL, CERS2, CFAP20DC, CFAP251, CFAP43, CFH, CHCHD6, CHD4, CHMP4B, CHMP5, CHMP6, CHN1, CHRDL2, CHRM3, CHRNB4, CHST11, CHST12, CIB4, CKAP5, CLEC18A, CLIC4, CLIP1, CLOCK, CLSTN2, CNTLN, CNTN3, CNTNAP2, COG5, COL12A1, COL22A1, COL23A1, COL25A1, COL4A1, COPS9, CORIN, CORO1B, CORO7, CORO7-PAM16, COX7B2, CPAMD8, CPNE4, CRACR2A, CRB1, CREBBP, CRK, CROCC, CROCC2, CRPPA, CRYM, CSMD2, CSPP1, CSTPP1, CTBP2, CTIF, CTNNA2, CTPS2, CTSH, CUX2, CXXC5, CYFIP2, CYP26B1, CYP2B6, CYRIA, CYTH1, DAB1, DAG1, DAGLA, DAGLB, DAPK1, DAZ1, DAZ2, DAZ3, DAZ4, DCBLD1, DCC, DCHS1, DCHS2, DCLK1, DCSTAMP, DCTD, DDI2, DDX27, DDX60L, DENND1A, DENND5B, DENND6A, DFFA, DGCR2, DGKI, DHCR24, DIAPH2, DIDO1, DIP2A, DIRAS1, DIRAS3, DISP1, DKK2, DLG2, DLGAP2, DLGAP4, DMD, DMPK, DNAH17, DNAI3, DNMBP, DNMT3B, DNTTIP1, DOCK1, DOCK4, DOCK9, DPF3, DPP6, DPY19L2, DPYD, DPYSL2, DPYSL5, DSCAM, DTD1, DUOX2, DYNC1LI1, DYRK1A, E2F1, E2F3, E2F6, ECE2, EEF1AKMT4-ECE2, EEFSEC, EFCAB11, EFCAB12, EFCAB9, EFNA3, EGR1, EHF, EIF4E3, EIPR1, ELAC2, ELL2, ELN, EMILIN2, ENOSF1, ENOX1, ENPP1, ENTREP2, EPDR1, EPHA4, EPHA6, EPHB1, EPHB2, EPHX1, EPS15L1, ERBB2, ERC1, ERC2, ERG, ERICH1, ERICH6B, ESCO1, ESRP2, ESRRG, EVI2B, EXOC6B, EYA2, EYS, F8, FAM13B, FAM153A, FAM178B, FAM193A, FAM222B, FAM241A, FAM50A, FARP2, FBF1, FBN2, FBN3, FBRSL1, FBXL20, FBXL4, FBXL7, FBXO17, FBXO40, FCN1, FCN2, FER, FER1L6, FGD1, FGD4, FGFR1, FGGY, FHIP2A, FHIT, FHL3, FILIP1, FIP1L1, FKBP1A, FLNC, FLOT1, FMN1, FOCAD, FOSL1, FOSL2, FOXN3, FOXP1, FOXP2, FRMD4A, FRMPD4, FSTL5, FUT1, FUT9, FZD8, GABPB1, GABRA1, GABRG2, GABRG3, GAD1, GALNT13, GALNT6, GAPVD1, GARIN4, GATAD2A, GATB, GBF1, GCNT2, GDF7, GFI1, GGA1, GGTA1, GKN2, GLI2, GLIS1, GLRB, GMCL1, GNAI2, GNAQ, GOLGA2, GOLGA3, GOLGA6A, GOLGA6B, GOLGA6C, GOLGA6D, GOLGA6L1, GOLGA6L22, GOLGA6L6, GOLGA8F, GOLGA8G, GOLGA8H, GOLGA8J, GOLGA8K, GOLGA8M, GOLGA8N, GOLGA8O, GOLGA8Q, GOLGA8R, GOLGA8S, GOLGA8T, GPBP1, GPC1, GPC3, GPC5, GPRC5B, GPX6, GPX7, GRAMD1B, GRHL1, GRHL2, GRIA1, GRID1, GRIK3, GRIK4, GRIN3B, GRK5, GRM3, GRM7, GSDME, GSG1L, GSTA5, GSTT1, GSTZ1, GTF2IRD1, HADH, HCLS1, HEATR3, HEATR5A, HERC2, HEXD, HGSNAT, HHAT, HIP1, HIPK2, HIPK4, HIRA, HIVEP3, HLF, HMCN2, HMMR, HNRNPA1, HNRNPA1L2, HNRNPA1L3, HNRNPC, HNRNPU, HNRNPUL1, HS3ST2, HS3ST5, HS6ST3, HSDL1, HSPA12A, HTR7, HYAL3, HYDIN, IDH3A, IDO2, IFT140, IFT52, IFTAP, IGF1R, IGF2BP3, IGSF1, IGSF21, IGSF3, IKBKB, IL15RA, IL1RAPL1, IL20RB, IL2RA, IL4I1, IMMP2L, INO80C, INPP4B, INPP5A, INPP5D, INSC, INTS3, IPCEF1, IQCJ-SCHIP1, IQCM, IQGAP2, IQSEC3, IRGM, ITGB5, ITSN2, JAK2, JAZF1, KAT14, KAZN, KBTBD11, KCNA2, KCNA4, KCNB1, KCND3, KCNH1, KCNH7, KCNJ16, KCNK12, KCNK13, KCNMA1, KCNN2, KCNN3, KCNQ1, KCNS3, KCTD14, KCTD20, KDM1B, KDM2B, KDM3B, KIAA1191, KIAA1217, KIF21B, KIF26B, KIF7, KIR2DL1, KIR2DS1, KLF12, KLHL29, KLHL32, KMT2D, KRABD3, KREMEN1, KRI1, KSR2, LAMA2, LAMA4, LAMTOR1, LARGE1, LARP1B, LATS1, LCLAT1, LDLRAD4, LEKR1, LEMD1, LGALS9B, LGMN, LGSN, LHFPL3, LHPP, LHX1, LHX2, LHX4, LIMS2, LIN28B, LINC02210-CRHR1, LINGO1, LMNB2, LOC112267881, LPCAT1, LPIN1, LRCH4, LRFN5, LRRC2, LRRC38, LRRC45, LRRC49, LRRK1, LRWD1, LSAMP, LUC7L, MACROD2, MAD1L1, MADD, MAGEA4, MAGI1, MAGI2, MALRD1, MAML3, MAMLD1, MAN1C1, MAP3K21, MAP3K5, MAP4K2, MAPK10, MAPK8, MAPKBP1, MAPT, MARCHF1, MARCHF10, MARF1, MARK2, MAST4, MATN2, MBD5, MCCD1, MCF2L, MCM2, MCPH1, MCRIP1, MECOM, MECP2, MECR, MED13L, MEGF11, MEGF8, MEI4, MEIS2, MEPE, MGA, MGAT4C, MGMT, MICALL2, MICU2, MID1, MIPOL1, MMGT1, MPRIP, MPZ, MRC2, MRI1, MROH5, MRPL23, MRPS25, MRPS27, MRPS28, MSRA, MTCL1, MTHFD2L, MUSK, MVB12B, MYBPC2, MYH10, MYH14, MYH15, MYH9, MYL4, MYLIP, MYO10, MYO15B, MYO16, MYO18B, MYO3B, MYRIP, MYT1L, NAA80, NAALAD2, NACC2, NADK2, NALF1, NAPG, NAT10, NCALD, NCKAP5, NCKIPSD, NCOA3, NDRG1, NDST3, NDUFA10, NDUFA11, NDUFAF7, NDUFC2-KCTD14, NDUFV2, NEBL, NEUROG1, NF2, NFATC1, NFATC2, NFIB, NGEF, NGF, NHSL2, NIPAL1, NKAIN3, NKPD1, NKX2-2, NKX2-3, NKX2-5, NKX2-6, NKX2-8, NKX6-2, NLK, NLRP11, NLRP14, NME1-NME2, NME2, NME7, NOL10, NOL4L, NOMO1, NOMO2, NOMO3, NONO, NOSTRIN, NOTCH1, NOTCH2, NPAS2, NPHS2, NPNT, NPRL3, NR2E3, NR3C2, NRG1, NRP1, NRXN1, NRXN3, NSUN6, NT5DC4, NTN1, NTRK2, NUDT2, NUP62, NUTM1, NXNL1, NXPH2, NYNRIN, OCRL, ODF2, OGDH, OGFOD2, OPCML, OPRD1, OR10G3, OR1D2, OR1D5, OR2T1, ORC4, OSBPL6, OTOF, OTUD7A, OVOL1, P2RY14, P4HA2, PACRG, PACS1, PACSIN2, PAK4, PALB2, PALM2AKAP2, PAPPA2, PARD6G, PARP14, PAX7, PBX1, PCBP3, PCCA, PCDH15, PCDH17, PCDH9, PCDHA1, PCDHA10, PCDHA11, PCDHA12, PCDHA13, PCDHA2, PCDHA3, PCDHA4, PCDHA5, PCDHA6, PCDHA7, PCDHA8, PCDHA9, PCDHAC1, PCDHAC2, PCDHB5, PCDHB6, PCDHB7, PCNX3, PCSK2, PDE2A, PDE5A, PDE7A, PDE8B, PDGFD, PDK3, PEBP4, PELI2, PET117, PGLYRP2, PHACTR1, PHACTR3, PHLPP2, PHOSPHO2, PHOSPHO2-KLHL23, PIEZO2, PIGZ, PIK3CA, PIK3R1, PIRT, PITPNM2, PITX1, PKD1L1, PLAGL1, PLCD3, PLCD4, PLCL1, PLEC, PLEKHA6, PLEKHG1, PLEKHG3, PLEKHG7, PLEKHO2, PLIN3, PLS1, PMS2, PNPLA2, PNPLA3, PNPLA5, POLE2, POLR1C, POLR2F, POLR3A, POM121L2, PPARA, PPARGC1A, PPEF2, PPFIA1, PPFIA4, PPP1R14D, PPP1R1C, PPP1R7, PPP2R2C, PPP6R3, PRDM15, PRDX2, PRICKLE2, PRKCA, PRKCD, PRKCE, PRKCH, PRKG1, PRMT8, PRODH, PRRC2A, PRRT2, PRSS12, PRSS23, PSAP, PSAT1, PSD3, PSMA8, PSTPIP2, PTBP3, PTK2, PTK7, PTPN12, PTPRD, PTPRG, PTPRM, PTPRN2, PTPRT, PTPRU, PUM1, PWWP3B, PXDC1, QRFPR, R3HCC1L, RABEP2, RABGAP1L, RABL3, RAD51B, RAI1, RALGAPA1, RALGAPA2, RANBP10, RAPGEF1, RASA3, RASGRP4, RASSF4, RASSF5, RBBP8NL, RBFOX1, RBFOX3, RBKS, RBL1, RBM19, RCL1, RDX, REDIC1, RETREG1, RFX4, RGL3, RGL4, RGS3, RIF1, RIMS1, RIMS3, RIPK4, RIPOR2, RIPOR3, RNF125, RNF152, RNLS, RO60, ROBO1, ROBO2, ROBO4, ROPN1, ROPN1B, RORA, RP2, RPL4, RPRD1B, RPS6KA5, RRM2, RSRP1, RXRA, RYR3, S100A16, SACK1F, SAMD4A, SBF2, SCARA3, SCGB2B2, SCHIP1, SCN10A, SCRG1, SCUBE2, SDC1, SDK1, SEC14L5, SEC31A, SEC31B, SEMA3A, SEMA3C, SEMA4F, SEMA6A, SENP7, SEPTIN9, SERPIND1, SEZ6L, SF3A3, SFSWAP, SH3GL2, SH3KBP1, SH3RF3, SHANK2, SHB, SHC4, SHISA6, SHISA9, SHISAL1, SHPK, SIGLEC1, SIMC1, SIPA1, SIPA1L3, SLA, SLC10A6, SLC10A7, SLC14A2, SLC15A2, SLC16A10, SLC16A5, SLC1A6, SLC1A7, SLC22A11, SLC22A8, SLC25A13, SLC25A53, SLC29A3, SLC2A14, SLC2A8, SLC35F1, SLC38A7, SLC41A3, SLC4A10, SLC4A4, SLC4A5, SLC5A10, SLC5A4, SLC6A3, SLC6A6, SLC6A9, SLC7A14, SLC9C1, SLCO2A1, SLCO6A1, SLFNL1, SLIT1, SLIT3, SLX4IP, SMAD1, SMAD6, SMARCAD1, SMG9, SMOC1, SMOC2, SMYD2, SMYD3, SND1, SNTG1, SNX29, SNX30, SOBP, SORBS1, SORBS2, SORCS2, SOX13, SOX4, SOX5, SPATS1, SPATS2, SPATS2L, SPECC1, SPIDR, SPIN1, SPMIP3, SPMIP7, SPTLC1, SQOR, SREBF2, SRGAP3, SRRM4, SS18L1, SSC5D, SSH1, SSH2, ST3GAL3, ST6GAL1, STAC, STARD13, STAT1, STAU2, STK17B, STK32B, STK39, STPG1, STRN, STXBP4, SUCLA2, SUGCT, SULF1, SUPT3H, SUPT6H, SUSD6, SV2C, SVOP, SWAP70, SYMPK, SYNDIG1, SYNE1, SYNGR1, SYNPR, SYT2, SYTL4, TAFA2, TAFA5, TARBP1, TASP1, TBATA, TBC1D10A, TBC1D16, TBC1D22A, TBC1D8, TCAIM, TCF7L1, TCF7L2, TEAD1, TENM2, TENM4, TET1, TEX101, TFAP2D, TFB1M, TFCP2L1, TGIF2, TGIF2-RAB5IF, THBS4, THRB, THSD1, THSD4, THSD7A, TIAM1, TIMP2, TKTL1, TLCD4, TLCD4-RWDD3, TLE2, TLL2, TM4SF4, TMC5, TMCC3, TMCO1, TMCO5A, TMEM106C, TMEM117, TMEM132B, TMEM132C, TMEM132D, TMEM132E, TMEM178B, TMEM184B, TMEM200A, TMEM272, TMEM43, TMEM63A, TMPRSS11A, TMPRSS6, TNFRSF13B, TNFRSF25, TNFRSF8, TNIK, TNRC6A, TNRC6B, TNS3, TONSL, TP73, TPD52, TPD52-MRPS28, TPPP, TPRG1L, TPRKB, TPST1, TRAPPC9, TRIM16, TRIM33, TRMO, TRPC5, TRPC6, TRPC7, TRPV1, TSC1, TSHZ2, TSNARE1, TSPEAR, TTC34, TTC39A, TTC39C, TTC7A, TTI1, TULP3, TUSC3, TXNDC11, TXNRD2, TYK2, TYW1, UBL7, UBR1, UBTF, UCHL5, UCK2, UFSP1, UNK, USH2A, USP15, USP25, USP48, VASN, VCPKMT, VIPR2, VPS13B, VPS13D, VPS39, VPS50, VPS8, VRTN, VSX2, WASHC5, WDPCP, WDR27, WDR64, WDR88, WHRN, WIPF3, WIZ, WNK2, WWC1, WWOX, WWP2, XDH, XIRP1, XK, XKR4, XPO1, XPO6, YWHAQ, ZBED5, ZBTB12, ZBTB2, ZBTB20, ZBTB43, ZC3HAV1, ZC3HAV1L, ZCCHC14, ZFHX3, ZFP30, ZMAT4, ZMIZ1, ZNF143, ZNF227, ZNF292, ZNF320, ZNF333, ZNF354C, ZNF385C, ZNF385D, ZNF407, ZNF415, ZNF436, ZNF445, ZNF462, ZNF468, ZNF474, ZNF484, ZNF536, ZNF566, ZNF57, ZNF571, ZNF587, ZNF609, ZNF678, ZNF761, ZNF765-ZNF761, ZNF791, ZNF804B, ZNF821, ZNF83, ZNF845, ZNRF2, ZNRF3, ZSCAN1, ZSCAN4, ZSWIM6
